Gene lists read by software from the paper's tables and supplementary files (Rummagene). Names were converted to human gene symbols, whatever the organism studied; row order is not kept.

Genes (1592): AACS, AASS, ABCB7, ABCC3, ABHD6, ABL1, ABR, ACOT7, ACSL6, ACTA2, ACTL6A, ACTL6B, ACVR1C, ADAM12, ADARB1, ADARB2, ADCY1, ADCY2, ADGRB3, ADGRL4, ADRA2A, AEBP1, AFF2, AFG2A, AGA, AGTPBP1, AHCTF1, AHR, AJUBA, AK5, AKAP11, AKAP6, AKT3, ALDOC, ALKBH2, ALYREF, AMIGO1, AMMECR1L, AMN1, AMPH, ANGPT2, ANK2, ANK3, ANKRD10, ANKRD29, ANKRD34C, ANKRD46, ANLN, ANO3, ANO5, ANO6, ANP32E, ANXA1, ANXA11, ANXA3, ANXA5, APLP1, APOBEC3B, APOBEC3G, APOC1, ARF4, ARFGEF3, ARHGAP32, ARHGAP42, ARHGAP44, ARHGEF4, ARHGEF40, ARHGEF6, ARL13B, ARL4A, ARL6IP6, ARMCX5, ARMCX6, ARPP19, ARRDC4, ASCC3, ASPA, ASPHD1, ASPM, ATCAY, ATE1, ATF1, ATL1, ATP10D, ATP11C, ATP1B1, ATP2B1, ATP2B2, ATP2C1, ATP5MJ, ATP6V0D1, ATP6V0E1, ATP6V1B2, ATP6V1C1, ATP6V1D, ATP6V1E1, ATP6V1G2, ATP8A2, ATP9A, ATPAF1, ATRAID, AURKA, AVIL, B3GALT2, B3GAT1, BACH1, BAIAP2, BANF1, BARD1, BASP1, BAZ1A, BBS7, BCAN, BCAS1, BCHE, BCL11A, BCL6, BDNF, BEX1, BEX2, BEX4, BEX5, BGN, BHLHE22, BIN1, BLM, BOK, BRI3BP, BSN, BST2, BTBD8, BTN3A2, BTN3A3, BUB1, BUB1B, C11orf87, C11orf96, C14orf132, C15orf61, C1QA, C1QB, C1QC, C1QTNF4, C1R, C1RL, C1orf115, C1orf21, C1orf216, C1orf226, C2orf80, C3orf80, CA10, CA11, CA12, CA3, CABP1, CACNA1B, CACNA1G, CACNA2D3, CACNB4, CACNG3, CADPS, CADPS2, CALB1, CALD1, CALM1, CALU, CALY, CAMK1G, CAMK2B, CAMK2G, CAMK2N1, CAMKV, CAMTA1, CAMTA2, CAP2, CAPG, CAPN2, CAPN3, CARD16, CARD8, CARNS1, CARTPT, CASKIN1, CASP1, CASP3, CASP6, CAV1, CBLN2, CBR4, CBX3, CBX7, CCDC102B, CCDC177, CCDC3, CCDC50, CCDC92, CCK, CCKBR, CCN2, CCNA1, CCNB1, CCNB2, CCND2, CCNL2, CD200, CD58, CD63, CD99, CDC20, CDC25C, CDC42, CDCA2, CDCA7, CDCA7L, CDH12, CDH13, CDH18, CDH9, CDK1, CDK2, CDK2AP1, CDK4, CDK5R1, CDKN2C, CDS1, CEBPD, CELF5, CELF6, CENPE, CENPK, CENPU, CEP126, CEP135, CEP15, CEP55, CFAP96, CFI, CHD1, CHD7, CHGA, CHGB, CHI3L1, CHIC2, CHN1, CHRDL1, CHRM1, CHRM3, CHST1, CHST9, CHSY1, CIAO2A, CISD1, CKLF, CKS1B, CKS2, CLCA4, CLDND1, CLEC18A, CLHC1, CLIC1, CLIC4, CLIC5, CLIP3, CLMN, CLSTN1, CMAS, CMTR2, CNDP1, CNGA3, CNIH4, CNN3, CNP, CNRIP1, CNTN1, CNTN3, CNTN4, CNTNAP2, CNTNAP5, COL1A1, COL1A2, COL3A1, COL4A1, COL4A2, COL5A2, COL6A2, COMMD2, COQ2, CORO1C, CORO6, COX7A1, CPEB1, CPLX1, CPNE2, CPNE3, CPNE5, CPNE6, CPNE8, CPNE9, CPSF6, CPVL, CPXM1, CREB3L2, CREG2, CRISPLD1, CROT, CRTAC1, CRY1, CRYM, CRYZ, CSMD3, CSNK1D, CSPG4, CSRP2, CSTA, CTHRC1, CTNNA2, CTSC, CTSS, CTXN3, CXCR4, CYFIP2, CYP26B1, CYP2C8, CYP46A1, CYP4X1, DACH2, DAP, DBF4, DCAF12, DCAF6, DCLK1, DCLK2, DCTN1, DDHD2, DDIT4, DDN, DDX25, DDX39A, DDX60, DENND2A, DENND2B, DEPDC1B, DEPTOR, DERA, DERL2, DHCR24, DHFR, DHX40, DIRAS1, DIRAS2, DIRAS3, DISP1, DKK3, DLG2, DLGAP2, DLGAP5, DMTN, DNAJA1, DNAJB1, DNAJB6, DNAJC12, DNAJC27, DNAJC5, DNAJC6, DNALI1, DNM1, DNMT1, DOCK11, DOCK3, DOCK7, DOCK9, DOK6, DONSON, DPP10, DPYSL3, DRAM1, DRP2, DSEL, DTL, DTNA, DTX3L, DUSP2, DUSP26, DUSP7, DYNC1LI1, DYNLT1, DYNLT3, E2F5, E2F7, ECPAS, ECT2, EDNRA, EDNRB, EEF1A2, EEF1D, EEIG2, EFEMP1, EFHC1, EFHD1, EFNB3, EFR3A, EGR3, EGR4, EHD3, EIF3B, EIF4E2, ELAPOR1, ELAVL1, ELAVL4, ELFN2, ELMO1, ELOVL4, ELOVL7, EME1, EMP3, EMX2, ENC1, ENO2, ENPEP, ENPP2, ENPP4, ENPP5, ENTREP2, EPB41L3, EPCIP, EPHA4, EPHB6, EPHX4, EPS15, ERC2, ERI1, ERICH3, ERMN, ETAA1, ETNPPL, ETS2, EVI2A, EXOSC8, EYA2, EZH2, FA2H, FAIM2, FAM107B, FAM111A, FAM131A, FAM13C, FAM161B, FAM171A1, FAM171B, FAM20C, FAM217B, FAM241B, FANCI, FAXC, FBL, FBXL15, FBXL16, FBXL2, FBXO2, FBXO33, FBXO5, FBXW7, FCGBP, FEZF2, FGF13, FGF9, FGFR2, FIBIN, FJX1, FKBP1B, FLNA, FLNC, FNBP1L, FNDC5, FNDC9, FOCAD, FOXD1, FOXM1, FREM2, FREM3, FRMD6, FRMPD4, FRRS1L, FSTL1, FSTL5, FXYD7, FZD1, FZD2, FZD7, GABARAPL1, GABBR1, GABBR2, GABRA1, GABRA2, GABRA4, GABRA5, GABRB1, GABRB2, GABRG2, GAD1, GALNT1, GALNT17, GALNTL5, GAR1, GAS7, GBE1, GBP1, GBP2, GBP3, GCC2, GDAP1L1, GEM, GFOD1, GHITM, GIMAP2, GINS1, GJB6, GLDC, GLDN, GLIPR2, GLIS2, GLIS3, GLMP, GLRB, GLS, GLT1D1, GMNN, GNAI1, GNAI3, GNAL, GNAO1, GNAZ, GNG3, GNG5, GNL2, GORAB, GOT1, GPC5, GPCPD1, GPD1L, GPR155, GPR158, GPR22, GPR26, GPR37, GPR83, GPR88, GPRASP1, GPX7, GPX8, GRAMD1B, GRM1, GRM3, GSDME, GSKIP, GSTK1, GSTM5, GTF2H2, GTF2IRD2, GUCY1B1, GUSB, H1-2, H2AZ2, H4C11, HAPLN4, HAS2, HAT1, HAUS1, HAUS3, HAUS8, HBS1L, HCN1, HDAC1, HDGFL3, HECW2, HENMT1, HERC1, HERC5, HEY1, HHATL, HIVEP2, HK1, HK2, HLA-A, HLA-B, HLA-C, HLA-DMA, HLA-DPA1, HLA-DPB1, HLA-F, HLF, HMCN1, HMGB2, HMGCR, HMGN1, HMMR, HNRNPAB, HNRNPH1, HOMER1, HOMER3, HOOK1, HOXA5, HPCA, HPCAL4, HS2ST1, HS3ST2, HS3ST4, HSD11B1, HSPA12A, HSPA2, HSPB1, HSPB3, HSPH1, HTR2A, HTR2C, HYCC2, ID1, ID3, ID4, IDH1, IDI1, IDS, IER2, IFI16, IFI35, IFI44, IFT81, IGDCC4, IGF2BP2, IGFBP2, IGFBP3, IGFBP7, IGIP, IGSF21, IKBKB, IL17RD, IL1RAP, IL1RAPL1, ILDR2, ILF3, IMPDH2, INA, INHBB, INPP4A, INPP5F, IPCEF1, IQGAP1, IQGAP2, IQSEC1, IRX1, IRX3, ISG20, ITGA1, ITGB1, ITGB3BP, ITPKA, ITPR1, IVNS1ABP, JAKMIP1, JAKMIP3, JAM2, JCAD, JPH4, KALRN, KBTBD11, KCNAB2, KCNB1, KCNH8, KCNJ4, KCNJ6, KCNMB4, KCNQ2, KCTD1, KCTD3, KCTD4, KDELR2, KIAA0319, KIAA1549L, KIF11, KIF14, KIF15, KIF18B, KIF1A, KIF1B, KIF20A, KIF23, KIF2C, KIF3A, KIF3C, KIF4A, KIF5A, KIFAP3, KIRREL3, KLC1, KLC2, KLHDC8A, KLHL13, KLHL2, KLHL32, KLK6, KNTC1, KRT10, KRT222, KRTCAP2, L1CAM, LAMA4, LAMB1, LAMB2, LAMC1, LAMP5, LAP3, LAPTM4A, LARP6, LBR, LDB2, LDB3, LDLRAD3, LDOC1, LGALS3BP, LGI1, LGI3, LHX2, LIMA1, LIN7B, LINGO1, LINGO2, LIPG, LMBRD2, LMNB2, LMO2, LMO3, LMO7, LNX1, LOC389831, LONRF2, LOXL1, LPL, LRATD1, LRATD2, LRFN5, LRP11, LRR1, LRRC17, LRRC3B, LRRC8B, LRRN1, LRRTM2, LRRTM4, LSM5, LSM7, LTBP1, LTBP3, LUM, LXN, LY6H, LY96, LYPD1, LYPLA1, LYPLAL1, LYSMD2, LZTS3, MACF1, MACIR, MAG, MAGEE1, MAL, MAL2, MALT1, MAN2B1, MAP1A, MAP2K1, MAP3K9, MAP6D1, MAP7D2, MAPK10, MAST3, MBD2, MCM2, MCM3, MCM6, MCM7, MCM8, MCUB, MDH1, ME1, MEF2C, MEGF9, MELK, MEOX2, MEST, MGAT4C, MGLL, MGME1, MGP, MICAL2, MICU3, MID1, MIGA1, MKLN1, MLEC, MLLT11, MMD, MNS1, MOAP1, MOBP, MOG, MORC2, MORC4, MORN4, MPHOSPH8, MPLKIP, MRAP2, MRE11, MRPL50, MS4A6A, MS4A7, MSANTD2, MSN, MSX1, MTHFD2, MTURN, MTUS2, MVB12A, MXRA5, MYBL1, MYC, MYD88, MYOF, MYOM2, MYOT, MYRF, MYRIP, N4BP2, NAGPA, NALF1, NAP1L1, NAP1L2, NAP1L3, NAP1L5, NAV2, NAV3, NBEA, NBPF10, NCAPG, NCAPG2, NCDN, NCEH1, NDC80, NDN, NDRG2, NDRG3, NDRG4, NDUFB8, NEBL, NECAB1, NECAP1, NECAP2, NEFH, NEFL, NEFM, NEGR1, NEK2, NEK6, NELL2, NES, NEUROD6, NFIB, NGEF, NHSL1, NIBAN1, NID2, NINJ2, NKIRAS1, NLGN1, NLK, NLRC5, NMB, NME4, NMI, NMNAT2, NMT2, NNMT, NOTCH1, NOTCH2, NOX4, NPAS4, NPC2, NPNT, NPTN, NPTX1, NPTX2, NPTXR, NPY, NPY1R, NR3C2, NRG3, NRGN, NRIP3, NRN1, NRSN1, NRXN3, NSG1, NSG2, NT5DC1, NTSR2, NUAK1, NUDT1, NUDT11, NUF2, NUP107, NUP160, NUP205, NUP35, NUP37, NUP43, NUSAP1, NWD2, OAT, OBSL1, ODC1, OGDHL, OIP5, OLFM1, OLFM3, OMG, OPALIN, OPCML, OPTN, OSBPL3, OSTC, OXCT1, OXR1, P2RY14, P4HB, PABPC1L, PAFAH1B1, PAICS, PAIP1, PAIP2B, PAK3, PAK5, PAK6, PALLD, PALM2AKAP2, PAQR6, PARP12, PARP14, PARP9, PATL1, PAXIP1, PBDC1, PBK, PBX3, PCDH18, PCDH8, PCDH9, PCDHB14, PCDHB16, PCDHB7, PCLAF, PCLO, PCMT1, PCMTD2, PCNA, PCOLCE, PCOLCE2, PCP4, PCP4L1, PCSK1, PCSK1N, PCSK2, PCSK5, PDCD6IP, PDE10A, PDE1A, PDE2A, PDE4A, PDE4DIP, PDGFC, PDGFD, PDIA4, PDIA5, PDIA6, PDLIM1, PDP1, PDPN, PDS5A, PDYN, PDZRN4, PEBP1, PEG3, PELI3, PEX5L, PFKP, PFN1, PGAP4, PGBD5, PHACTR3, PHLDA1, PHYHIP, PHYHIPL, PI4KA, PIK3CB, PIMREG, PINK1, PIP5K1B, PITRM1, PKP4, PLA2G4A, PLAAT4, PLAT, PLAU, PLCH1, PLCL1, PLCL2, PLCXD3, PLD3, PLEKHA1, PLEKHB1, PLEKHH1, PLK2, PLLP, PLOD2, PLOD3, PLP1, PLP2, PLPP2, PLPPR4, PLPPR5, PLSCR1, PLTP, PNMA8A, PNMA8B, PNOC, POGLUT3, POLD2, POLI, POLR1H, POPDC3, POU3F2, PPEF1, PPFIA2, PPFIA4, PPIB, PPIC, PPL, PPM1K, PPM1L, PPP1R14A, PPP1R14B, PPP1R14C, PPP1R16B, PPP1R1B, PPP1R3C, PPP1R3E, PPP1R3F, PPP1R9A, PPP3CA, PPP3CB, PPP4C, PPP4R1, PRC1, PRDX4, PREPL, PRKACB, PRKAR2B, PRKCB, PRKD1, PRKD2, PRMT3, PROM1, PROS1, PRR18, PRRG1, PRRT2, PRRT3, PRSS23, PSD3, PSMB8, PSMB9, PSME2, PSME4, PTBP1, PTGDS, PTGFRN, PTH2R, PTPN12, PTPRK, PTPRN, PTPRN2, PTPRR, PTPRT, PTPRZ1, PTTG1, PTTG1IP, PTX3, PUS7, PVALB, PWWP3B, PXDC1, PXDN, PXK, PYGL, R3HDM1, RAB11FIP2, RAB11FIP4, RAB13, RAB15, RAB26, RAB31, RAB33A, RAB3C, RAB40B, RAB8A, RAB9B, RACGAP1, RAD51AP1, RAI14, RALA, RALYL, RAP1GAP, RAP1GAP2, RAP1GDS1, RAPGEF4, RAPGEFL1, RASAL1, RASGEF1A, RASGRP1, RASL10A, RASL12, RBBP8, RBFOX1, RBFOX3, RBM11, RBM12, RBM24, RBM28, RBP1, RBP4, RCAN1, RCAN2, RCC2, RCN1, RECQL, REEP1, RELN, RERG, REV3L, RFC3, RFC4, RFC5, RFXANK, RGS4, RGS7, RGS7BP, RHOC, RHOJ, RHPN2, RIMBP2, RIMS2, RIMS3, RIT1, RIT2, RMDN1, RNASE1, RNASEH2A, RND3, RNF128, RNF135, RNF138, RNF175, RNF213, ROGDI, RPH3A, RPL22L1, RPN1, RPN2, RPRML, RPS16, RPS19, RPS27L, RREB1, RRM2, RSPO2, RTN1, RTN3, RTN4RL1, RUFY2, RUFY3, RUNDC3A, RUNDC3B, RUVBL1, RXFP1, RYK, RYR2, S100A10, S100A11, S100A6, S1PR3, SALL1, SAMD9L, SATB1, SC5D, SCAI, SCAMP5, SCG3, SCG5, SCN1B, SCN2A, SCN3B, SCN4B, SDC1, SDR16C5, SEC11A, SEC14L5, SEC61A1, SEC61G, SECISBP2L, SELENOM, SEMA5A, SEPTIN10, SEPTIN3, SEPTIN8, SERBP1, SERINC1, SERPINA1, SERPINA3, SERPING1, SERPINH1, SERPINI1, SERTM1, SEZ6L2, SFRP4, SGIP1, SGMS1, SGMS2, SGO2, SGPP2, SGTB, SH2D5, SH3BGRL2, SH3BP5, SH3GL2, SHANK3, SHC3, SHCBP1, SHISAL1, SHTN1, SIDT1, SINHCAF, SLAIN1, SLC12A5, SLC16A14, SLC16A4, SLC17A6, SLC17A7, SLC1A6, SLC22A15, SLC25A12, SLC25A13, SLC26A2, SLC2A10, SLC2A13, SLC30A3, SLC30A7, SLC31A2, SLC32A1, SLC35F3, SLC39A10, SLC39A12, SLC40A1, SLC5A11, SLC60A1, SLC6A1, SLC6A15, SLC7A14, SLC8A1, SLC9A6, SLCO1A2, SLCO1C1, SLIT2, SLITRK1, SLITRK4, SLITRK5, SLK, SMAD1, SMC2, SMC4, SMIM17, SMIM3, SMIM43, SMURF2, SNAI2, SNAP23, SNAP25, SNAP91, SNAPC1, SNCA, SNCAIP, SNCB, SNRNP200, SNRPB, SNRPD3, SNRPE, SNRPF, SNRPG, SNU13, SNX30, SNX7, SOAT1, SORCS3, SOWAHA, SOWAHC, SOX10, SOX11, SOX2, SOX9, SP100, SP3, SPARC, SPATA6, SPHKAP, SPIDR, SPINT2, SPOCD1, SPOCK1, SPOCK3, SPPL2A, SPRY1, SPRY4, SPTSSA, SRD5A1, SRPX, SRPX2, SRRM4, SS18, SST, ST6GAL2, STAG1, STAM, STAR, STAT3, STAT4, STC1, STEAP2, STIL, STK17A, STK3, STMN2, STMN4, STMP1, STON1, STOX2, STS, STUM, STX1A, STX1B, STXBP1, STXBP5, STYK1, SUCLA2, SUCLG2, SULF2, SULT4A1, SUSD5, SV2A, SV2B, SVOP, SYBU, SYNCRIP, SYNDIG1, SYNGR1, SYNGR3, SYNPR, SYT1, SYT4, TAC1, TACC3, TAFA1, TAFA2, TAFA5, TAGLN2, TAGLN3, TANC1, TAP1, TARS3, TBC1D30, TBC1D9, TCEAL2, TCEAL7, TCEAL9, TCERG1L, TCF12, TCF7L1, TCIM, TDRD9, TENM2, TENT5A, TERF2IP, TF, TGFB1I1, TGFBI, THEMIS, THY1, TIGD1, TIMELESS, TIMP1, TIMP3, TIMP4, TLCD3A, TLCD4, TLN2, TLR3, TM9SF1, TM9SF4, TMED9, TMEFF2, TMEM106B, TMEM125, TMEM130, TMEM132D, TMEM138, TMEM158, TMEM170B, TMEM178A, TMEM200A, TMEM218, TMEM235, TMEM248, TMEM255A, TMEM267, TMEM268, TMEM35A, TMEM45A, TMEM71, TMT1B, TMX1, TNC, TNFAIP6, TNFAIP8, TNFSF13B, TOP1, TOP2A, TP53, TP53I3, TP53INP1, TPD52L1, TPM2, TPR, TPRG1L, TPRKB, TPST1, TPX2, TRAPPC6B, TRHDE, TRIB2, TRIM2, TRIM22, TRIM24, TRIM28, TRIM47, TRIM5, TRIM56, TRIM59, TRIM6, TRIM73, TRIO, TRIP13, TRIP6, TRMT13, TRRAP, TRUB1, TSEN34, TSPAN12, TSPAN6, TSPAN7, TSPO, TSPYL2, TSPYL4, TSPYL5, TTC28, TTC7B, TTC9, TTK, TUBA4A, TUBB2A, TUBB4A, TUBB6, TULP4, TUNAR, TUSC3, TWIST1, TXNDC17, TYRP1, UBAP2L, UBE2C, UBE2QL1, UBTD2, UGP2, UGT8, UHRF1, UNC13C, UNC5A, UNC5D, UNC80, UROS, USP12, USP3, VAMP1, VANGL2, VAT1L, VCAM1, VCAN, VEGFA, VEZF1, VIM, VIP, VMP1, VSNL1, VSTM2A, VSTM2L, WASF1, WASF3, WBP2, WDR47, WDR7, WDR90, WEE1, WIF1, WIPF3, WNT5A, WWTR1, XK, XKR4, XPR1, XRCC5, XRN2, YAP1, YBX1, YBX3, YES1, YIF1A, YJEFN3, YPEL3, YPEL4, YPEL5, YWHAG, YWHAH, ZBTB10, ZBTB20, ZC3H12B, ZC3HAV1, ZCCHC12, ZCCHC8, ZCCHC9, ZDHHC15, ZDHHC23, ZFP36L1, ZFPM2, ZIC1, ZKSCAN7, ZMAT4, ZMYM1, ZNF121, ZNF217, ZNF25, ZNF260, ZNF286A, ZNF3, ZNF300, ZNF320, ZNF367, ZNF395, ZNF432, ZNF462, ZNF521, ZNF529, ZNF536, ZNF540, ZNF551, ZNF558, ZNF559, ZNF621, ZNF677, ZNF700, ZNF808, ZNF83, ZNF84, ZRANB1, ZWINT, ZYG11B
Column: oncotarget-07-70494-s002.xlsx-GSE7696_FC_2_P_0_05_-DEGs-Gene_Symbol
Caption: grade glioma samples in GSE4412 were filtered as differentially expressed genes (DEGs) (Figure 1A–1C, **Supplementary Table S1**)

Genes (1076): AACS, ABCA5, ACOT7, ACTL6A, ACTL6B, ACVR1C, ADAP1, ADARB1, ADCY1, ADCY5, ADGRB2, ADGRB3, AEBP1, AGO2, AGTPBP1, AIFM3, AJAP1, AJUBA, AK5, ALDH8A1, AMN1, AMPH, ANGPT2, ANGPTL2, ANK2, ANK3, ANKRD9, ANLN, ANO3, ANO5, ANO6, ANXA1, ANXA5, APLP1, APOC1, AQP1, ARFGEF3, ARHGAP32, ARHGAP42, ARHGAP44, ARHGDIG, ARHGEF26, ARHGEF6, ARPP19, ARPP21, ASIC2, ASPA, ASPHD1, ASPHD2, ASPM, ASS1, ATL1, ATP1A3, ATP1B1, ATP2B2, ATP2B3, ATP5MJ, ATP6V1B2, ATP6V1E1, ATP6V1G2, ATP8A2, ATPAF1, B3GALT2, BAIAP2, BARD1, BASP1, BAZ1A, BBS7, BCAN, BCAS1, BCHE, BCL11A, BDNF, BEGAIN, BEND4, BEX1, BEX2, BEX4, BEX5, BHLHE22, BIN1, BMP2, BOK, BRI3BP, BRSK1, BSN, BTBD8, BTN3A2, BUB1B, C11orf87, C1QA, C1QB, C1QC, C1QTNF4, C1R, C1S, C1orf115, C1orf216, C1orf226, C2orf80, C3orf80, CA10, CA11, CA12, CABP1, CACNA1B, CACNA2D3, CACNG3, CADPS, CADPS2, CALB1, CALB2, CALCRL, CALY, CAMK1G, CAMK2B, CAMK2G, CAMK2N1, CAMKV, CAMTA1, CAMTA2, CAP2, CAPN3, CARNS1, CASKIN1, CBLN2, CBLN4, CBX3, CBX7, CCDC50, CCDC92, CCK, CCKBR, CCNA1, CCND2, CD163, CD200, CD24, CD44, CD55, CD99, CDCA7, CDCA7L, CDH12, CDH13, CDH18, CDH9, CDK1, CDK18, CDK2, CDK4, CDK5R1, CDK5R2, CDKN2C, CDKN2D, CDS1, CEBPD, CELF4, CELF5, CELF6, CENPK, CENPU, CEP15, CEP170B, CERCAM, CFI, CH25H, CHD5, CHGA, CHGB, CHI3L1, CHI3L2, CHL1, CHN1, CHRM1, CHRM3, CHST1, CHST9, CKS2, CLCA4, CLCN4, CLIC1, CLMN, CLSTN3, CMAS, CNDP1, CNGA3, CNIH4, CNNM1, CNP, CNTN2, CNTN3, CNTN4, CNTNAP1, CNTNAP2, COBL, COL1A1, COL1A2, COL3A1, COL4A1, COL4A2, CORO6, COX20, COX7A1, CPEB3, CPLX1, CPNE3, CPNE4, CPNE5, CPNE6, CPVL, CPXM1, CREG2, CRHBP, CRISPLD1, CRTAC1, CRYM, CSPG4, CSRP2, CTNNA2, CTXN1, CXCL14, CYB5R2, CYFIP2, CYP20A1, CYP26B1, CYP46A1, CYP4X1, DACH2, DACT3, DBF4, DCAF6, DCLK1, DCTN1, DDHD2, DDIT4, DDN, DDX39A, DGKZ, DHCR24, DIRAS2, DKK3, DLG2, DLG4, DLGAP2, DLL3, DMTN, DNAJA4, DNAJC12, DNAJC6, DNM1, DOC2A, DOCK3, DOCK9, DOK6, DPP10, DPYSL3, DRD1, DRP2, DTL, DTNA, DTX3L, DUSP7, DUSP8, DYNLT1, DYNLT3, E2F7, ECPAS, EDNRA, EDNRB, EEF1A2, EEIG2, EFEMP1, EFNB3, EGR3, EHD3, EID2B, ELAPOR1, ELAVL1, ELAVL3, ELAVL4, ELFN2, ELMO1, ELN, ELOVL4, ELOVL7, EMP3, EMX2, ENC1, ENO2, ENPP2, ENPP4, ENPP5, ENTREP2, EPB41L3, EPHA5, EPHB6, EPHX4, EPS15, ERC2, ERICH3, ERMN, ETNPPL, ETS2, ETV1, EVI2A, EZH2, FA2H, FABP3, FAIM2, FAM111A, FAM13C, FAM241A, FAM241B, FAM81A, FAXC, FBXL16, FBXO2, FBXO41, FBXO5, FBXW7, FCER1G, FCGBP, FEZF2, FGF13, FGF9, FGFR2, FHL2, FIBIN, FKBP14, FKBP1B, FLNA, FNDC9, FOXD1, FOXM1, FRMD4B, FRMPD4, FRRS1L, FSTL1, FSTL5, FXYD1, FXYD7, FZD7, GABARAPL1, GABBR1, GABBR2, GABRA1, GABRA2, GABRA5, GABRB1, GABRB2, GABRD, GABRG2, GAD1, GALNT1, GALNT17, GAS7, GBP1, GBP2, GBP3, GFOD1, GIMAP2, GINS1, GJB6, GLCE, GLDN, GLIS2, GLIS3, GLRB, GLS, GLT1D1, GMNN, GNAI1, GNAI3, GNAL, GNAO1, GNG3, GNG5, GOT1, GPC5, GPR155, GPR22, GPR26, GPR37, GPR83, GPR88, GPRASP1, GPX3, GREM1, GRIN1, GRM1, GRM3, GSKIP, GUCY1B1, GULP1, H2AZ2, HAS2, HAT1, HAUS1, HCN1, HECW2, HENMT1, HERC1, HES6, HEY1, HHATL, HILPDA, HIVEP2, HLA-B, HLA-DRA, HLF, HMGB2, HOMER1, HPCA, HPCAL1, HPCAL4, HS3ST2, HS3ST4, HSPA12A, HSPA2, HSPB3, HSPH1, HTR2A, HTR2C, ICAM5, ID1, ID3, ID4, IDH1, IDS, IFI16, IFI44L, IGFBP2, IGFBP3, IGFBP7, IGSF8, IL17RD, IL1RAPL1, ILF3, INA, INPP4A, INPP5A, INPP5F, IPCEF1, IQGAP2, IQSEC1, IRX1, ITPKA, ITPR1, JAKMIP1, JAKMIP3, JAM2, JCAD, JPH4, KALRN, KBTBD11, KCNAB2, KCNB1, KCNG3, KCNH3, KCNH8, KCNIP4, KCNJ4, KCNJ6, KCNK12, KCNQ2, KCNT2, KCTD16, KCTD4, KIAA0319, KIF11, KIF15, KIF3C, KIF4A, KIF5A, KIFC2, KIRREL3, KLC1, KLC2, KLHDC8A, KLHL2, KLHL26, KLHL32, KLK6, KNDC1, KRT222, L1CAM, LAMA4, LAMB1, LAMB2, LAMP5, LARP6, LCAT, LDB2, LDB3, LDLRAD3, LGI1, LGI3, LHFPL3, LHPP, LHX2, LIFR, LIMA1, LINGO1, LINGO2, LMNB1, LMO3, LMTK1, LNX1, LOC389831, LONRF2, LOX, LPAR1, LPCAT4, LPL, LRATD2, LRFN5, LRP11, LRR1, LRRC2, LRRC3B, LRRC7, LRRC73, LRRC8B, LRRTM1, LSM5, LTBP3, LTF, LY6H, LYPD1, MACIR, MAFB, MAG, MAGEE1, MAL, MAL2, MAML2, MAP1A, MAP1LC3A, MAP2K1, MAP2K4, MAP3K9, MAP6D1, MAP7, MAP7D2, MAPK9, MAPRE3, MARCKS, MAST3, MBP, MCM7, MDH1, MDK, ME1, MELK, MEOX2, MET, MFSD6, MICAL2, MICU3, MIGA1, MLLT11, MMD, MMP16, MOAP1, MOBP, MOG, MRAP2, MS4A7, MSTN, MTHFD2, MTURN, MVB12A, MYC, MYRF, MYRIP, MYT1L, N4BP2, NAA38, NALF1, NAMPT, NAP1L1, NAP1L2, NAP1L3, NAP1L5, NAV3, NBEA, NBPF10, NCDN, NCEH1, NDC80, NDN, NDRG4, NEBL, NECAB1, NECAP1, NEFH, NEFL, NEFM, NEGR1, NELL2, NES, NEUROD2, NEUROD6, NFASC, NFKBIA, NGEF, NIBAN1, NINJ2, NKAIN4, NKIRAS1, NMB, NME4, NMI, NNMT, NOTCH1, NPL, NPTN, NPTX1, NPTX2, NPTXR, NPY, NPY1R, NRG3, NRGN, NRIP3, NRN1, NRSN1, NRXN3, NSG2, NT5DC1, NTSR2, NUAK1, NUF2, NUP160, NUSAP1, NWD2, ODR4, OGDHL, OLFM1, OLFM3, OMG, OPALIN, OPCML, OPTN, OXCT1, P4HB, PAIP2B, PAK3, PAK5, PAK6, PALLD, PALM2AKAP2, PAQR6, PARP9, PBK, PCDH8, PCDHB16, PCLAF, PCLO, PCMT1, PCNA, PCP4, PCP4L1, PCSK1, PCSK2, PDE1A, PDE2A, PDE4A, PDGFC, PDLIM5, PDP1, PDPN, PDYN, PEG3, PGAP4, PGBD5, PHACTR3, PHLDA1, PHYHIP, PI4KA, PIP5K1B, PLCH1, PLCL1, PLCXD3, PLD3, PLEKHA1, PLEKHH1, PLK2, PLLP, PLOD2, PLP1, PLPP2, PLPPR4, PLPPR5, PLSCR1, PLTP, PMP2, PNMA8A, PNMA8B, PNOC, POGLUT3, POPDC3, PPFIA2, PPFIA4, PPIC, PPM1L, PPP1R13B, PPP1R14A, PPP1R14B, PPP1R16B, PPP1R1A, PPP1R1B, PPP1R3E, PPP3CB, PPP3R1, PRDX4, PREPL, PRKACB, PRKAR2B, PRKCB, PRKD1, PRKX, PRMT8, PROS1, PRPF40A, PRR18, PRRG1, PRRT2, PRRT3, PRRX1, PSD, PSMB8, PSMB9, PTBP1, PTGDS, PTPRK, PTPRN, PTPRR, PTPRT, PTPRZ1, PTX3, PVALB, PWWP3B, PXDC1, PXDN, PYGL, R3HDM1, RAB11FIP4, RAB13, RAB15, RAB26, RAB31, RAB33A, RAB3A, RAB3C, RAB40B, RAD51AP1, RALYL, RAP1GAP, RAP1GAP2, RAP1GDS1, RAPGEF4, RAPGEFL1, RASAL1, RASD2, RASGEF1A, RBBP8, RBFOX1, RBFOX3, RBM11, RBM24, RBP4, RCAN2, RCN1, REEP1, RELN, RERG, RERGL, RETREG1, RGS1, RGS4, RGS7, RGS7BP, RHOBTB3, RHOC, RIMBP2, RIMS2, RIMS3, RIT2, RNASE1, RND2, RNF128, RNF175, ROGDI, RPH3A, RPL22L1, RPRML, RREB1, RRM2, RSPO2, RTN1, RTN2, RTN3, RTN4R, RTN4RL1, RTN4RL2, RUFY3, RUNDC3A, RUNDC3B, RXFP1, RYR2, RYR3, S100A1, S100A10, S100A11, S1PR3, SAMD9L, SCAMP5, SCG2, SCG5, SCIN, SCN2A, SCN2B, SCN3B, SEC14L5, SEC61A2, SEC61G, SELENOM, SEMA4D, SEPTIN3, SERPINA3, SERPINH1, SERPINI1, SERTM1, SEZ6L2, SFRP4, SGIP1, SGTB, SH2D5, SH3BGRL2, SH3GL2, SH3GLB2, SHANK3, SHD, SHISA9, SHISAL1, SHTN1, SINHCAF, SIPA1L1, SLC12A5, SLC16A14, SLC16A4, SLC17A6, SLC17A7, SLC1A2, SLC1A3, SLC1A6, SLC22A15, SLC26A4, SLC2A10, SLC30A3, SLC31A2, SLC32A1, SLC35F3, SLC39A10, SLC39A12, SLC40A1, SLC60A1, SLC6A1, SLC6A15, SLC6A17, SLC7A14, SLC8A1, SLC8A2, SLC9A6, SLCO1A2, SLIT2, SLITRK1, SLITRK4, SLITRK5, SMC4, SMIM17, SMIM3, SMIM43, SNAP25, SNAP91, SNCA, SNCAIP, SNCB, SNORC, SNPH, SNRPG, SNX10, SNX30, SOAT1, SOCS2, SOSTDC1, SOWAHA, SOX10, SOX11, SOX2, SOX9, SPARC, SPHKAP, SPINT2, SPMIP6, SPOCK1, SPOCK3, SPTBN2, SRD5A1, SRPX, SRRM4, SST, STAT4, STEAP2, STK17A, STMN2, STMN4, STMP1, STON1, STOX2, STPG1, STS, STUM, STX1A, STX1B, STXBP1, STXBP5, STXBP6, STYK1, SULF2, SULT4A1, SV2A, SV2B, SVOP, SYN1, SYN2, SYNDIG1, SYNGR1, SYNGR3, SYNJ1, SYNPR, SYP, SYT1, SYT3, SYT4, SYT5, TAC1, TAC3, TAFA1, TAFA2, TAFA5, TAGLN3, TANC1, TAP1, TARS3, TBC1D30, TBC1D9, TBR1, TCEAL2, TCEAL7, TCERG1L, TCF12, TCIM, TEK, TENM2, TENT5A, TF, TFAP2A, TGFB1I1, TGFBI, THEMIS, THY1, TIMP3, TIMP4, TLCD4, TLN2, TMEFF2, TMEM100, TMEM125, TMEM130, TMEM132D, TMEM151A, TMEM178A, TMEM200A, TMEM235, TMEM255A, TMEM268, TMEM35A, TMEM45A, TMT1B, TMX1, TNC, TNFSF13B, TOP2A, TP53, TP53I3, TP53INP1, TPD52L1, TPPP, TPRG1L, TPX2, TRAPPC6B, TRHDE, TRIM2, TRIM22, TRIM47, TRIM5, TRIM59, TRIP6, TSPAN12, TSPAN6, TSPYL4, TSPYL5, TTC7B, TTC9, TTC9B, TTK, TUBA4A, TUBB4A, TUBB6, TULP4, TUNAR, TUSC3, UBE2C, UBE2QL1, UGT8, UHRF1, UNC13C, UNC5A, UNC5D, UNC80, USP1, USP3, VAMP2, VANGL2, VCAM1, VCAN, VEGFA, VIM, VIP, VIPR1, VMP1, VSIG4, VSNL1, VSTM2L, WASF1, WASHC4, WDR47, WDR7, WEE1, WIF1, WNT5A, WWTR1, XK, XKR4, YBX1, YBX3, YJEFN3, YPEL4, YWHAH, ZBTB20, ZC3HAV1, ZCCHC12, ZDBF2, ZDHHC23, ZFP36L2, ZIC1, ZNF217, ZNF25, ZNF367, ZNF385B, ZNF529, ZNF536, ZNF540
Column: oncotarget-07-70494-s002.xlsx-GSE4290_FC_2_P_0_05_-DEGs-Gene_Symbol
Caption: grade glioma samples in GSE4412 were filtered as differentially expressed genes (DEGs) (Figure 1A–1C, **Supplementary Table S1**)

Genes (123): ACTN1, ADM, ALDOC, ALOX5AP, ANXA1, ANXA2, ATP6V1G2, C1QA, C1QB, C1R, C1S, CAPG, CCL2, CD14, CD163, CD58, CD74, CFI, CHI3L1, CHI3L2, CLIC1, CNTN1, COL1A1, COL1A2, COL3A1, COL4A1, COL4A2, COL5A2, COL6A2, COL6A3, CPVL, DLL3, DPYD, EGR1, EMP1, EMP3, ETNPPL, F13A1, FABP7, FCGBP, FN1, FRY, FSTL1, GABBR2, GBP1, GLUD1, GNAO1, GPNMB, GPR17, GRIA2, GSAP, HLA-DMA, HLA-DPA1, HLA-DPB1, HLA-DRA, HLF, HMOX1, IGFBP2, IGFBP3, IL13RA2, ITGB2, KIF1A, LAMB1, LGALS1, LGALS3, LOXL1, LTF, LUM, LY96, LYZ, MAP2, MAPT, MCUB, MGP, MMP9, MOBP, MS4A4A, MS4A6A, MSN, MYOF, NNMT, NTSR2, OLFML2B, PDLIM1, PDLIM4, PLAT, POSTN, PROS1, PSRC1, PTX3, RASL10A, RBP1, RRM2, S100A10, S100A11, S100A4, SCG3, SCN3A, SERPINA1, SERPINA3, SERPINE1, SERPING1, SERPINH1, SH3GL2, SLC2A10, SLITRK5, SNAP91, SPP1, STAB1, TAGLN2, TGFBI, TGIF1, TIMP1, TMEM100, TMEM176B, TNC, TNFAIP6, TRIP6, TUBB6, TYMS, VAMP8, VEGFA, VSIG4
Column: oncotarget-07-70494-s002.xlsx-GSE4412_FC_2_P_0_05_-DEGs-Gene_Symbol
Caption: grade glioma samples in GSE4412 were filtered as differentially expressed genes (DEGs) (Figure 1A–1C, **Supplementary Table S1**)

Paper: PMC5342568
